Paper: PMC5346980
Gene lists read by software from the paper's tables and supplementary files (Rummagene). Names were converted to human gene symbols, whatever the organism studied; row order is not kept.

Column: ml6b00491.nxml--Enzyme
Caption: substrates. While 36 inhibited these isozymes with IC50 ranging from 7.9 to 148 μM (**Table 5**)  In Vitro CYP Inhibition with 36CYP1A2CYP2C8CYP2C9CYP2C19CYP2D6CYP3A4
Genes (6): CYP1A2, CYP2C19, CYP2C8, CYP2C9, CYP2D6, CYP3A4
